Source: Rummagene, which extracts columns of genes from supplementary tables. Genes are given as human symbols even where the study used another organism, and not in the table's order.

Genes (1719): HMGB1, ZNF143, CYP27C1, DMRT1, TULP4, XPO6, MTPAP, ZNF43, HP1BP3, SPAG8, ZNF577, FOXJ3, DNAAF4, PPP2R2D, IL2RG, CXCL1, NCOA6, SLC2A13, ECM2, ACE, UBXN2B, ZNF562, DDA1, NHS, ZCCHC2, IFFO2, CFAP70, PLA2G6, BNIPL, CDK1, UBE2T, SUCLG2, MMP14, CHD8, SGMS1, LSS, ERICH6B, HIVEP3, WDR18, SAGE1, PEA15, GRSF1, LIAT1, RASL10A, ZNF536, PAK5, COMP, LRRC40, ATPAF1, LDLR, ZNF687, CASP14, ISG20, LATS1, SERPINB13, CIBAR2, CDYL, RPP40, ICAM1, PPP1R1C, CXCL6, PDLIM1, AGL, LRPPRC, SPOCD1, RASD1, C11orf71, LARP1B, REPS2, UBR4, ALKBH8, RALGAPA2, IGFALS, TLR3, TSEN2, PITPNM2, ZSCAN4, PROK1, ACOT8, SERPINA5, NOLC1, TBX3, DZIP3, RHOG, ZNF524, GH2, FURIN, GNA12, OIT3, FOXK2, MAPDA, ZBTB1, VEGFA, AMOT, SDHB, SPAG5, ANKRD12, ARHGAP28, HSD17B8, ARL5B, MTBP, COPA, CBFA2T2, KBTBD6, CDKN1A, ESCO2, BOP1, KIFC2, NDUFA10, MYO5B, FAM174C, AEN, ZNF692, FOXL1, HAPSTR1, FUS, HMOX1, PLA2G2A, MAPK1, ALDH1A3, HTR2C, SART1, CD1C, BCL2L1, VIT, FKBP4, UBE2J2, ZMYND12, DDX18, TRAF1, P2RY12, KIF14, ACSL4, HIVEP1, ZNF709, CCNY, RAB1B, CYP27B1, PRELP, DHRS12, FAM20C, GPRC5A, SHPRH, GGT5, ZBTB9, SPOUT1, SPATA18, SUCLG1, ERC1, MEX3D, CDH17, VRK1, TACO1, AKR7A3, WDR5, ZNF571, ZNF214, TLR8, EXOC8, TNIP1, RNF138, FBXO42, COX7A2, CBR4, ASB14, HDAC4, RAD54L, MICAL2, MAPK14, RNF14, TOPBP1, STING1, KDM4D, C1orf162, ADA, TLR5, IQUB, TTBK1, PHKB, MDH1B, PDSS2, FNDC3B, KIF1C, ANGPT1, TUBA3C, ZKSCAN3, TOP2A, GNL2, EGR4, ROPN1L, DYNLRB2, DDX56, HDAC7, BTG4, ICOSLG, SLC25A12, CIDEA, STAT5B, MYL5, KLHDC8B, ASB5, PCID2, HDAC10, PARP1, RRM2, MTF1, RPUSD1, PSKH1, PUS3, STAT3, WDR93, ZNF287, TM7SF2, IFT52, SMAGP, RUVBL2, SGK1, SLC7A1, TSSK3, DHTKD1, STRN3, CPT2, PAPOLG, LIPG, ZNF319, SRR, ANKHD1-EIF4EBP3, IL7R, IRF3, EPHA2, SHMT2, ELL, MSI2, MAP3K5, GRM7, NFIC, SAFB, PIP4K2A, DOP1A, ZNRF1, ZDHHC2, AOC2, PDE7A, PDE5A, POLDIP3, ANKRD11, GP5, TNNT1, NOP2, UBQLN4, AADACL4, EPOR, LILRB2, PWP1, MMD, CLTC, IRAK3, TTK, DDX60, RBAK, COXFA4L3, IL6, PSTPIP2, IL4R, KCNU1, COPZ2, LRRN4, TSKU, FKBP11, ZNF619, HIPK2, IRF7, MORN2, GPR4, ZMAT1, PDE6C, CENPB, RBM33, HPR, RORA, ZNF436, LHFPL1, ARG2, ANKRA2, CBLB, ZNF274, DBR1, DIPK2B, SSTR2, ARL16, BTBD6, ITGA5, RPS27, KANK4, GBP2, PTPRH, ZNF512, ARG1, NFKBIE, ANKRD23, TCP10L, NOD2, MAP3K2, STK40, MRPS25, RELL1, HSD17B14, EIF2B4, HOOK3, RPL10A, NFKB2, SKIC3, TNFSF9, CALB1, BACH1, SGSM3, COQ5, ANKRD9, ANKRD50, EEF1B2, CYP4X1, NOC4L, BATF, GZMA, NFKBIA, FHDC1, TGM2, SPA17, SELPLG, MEST, HIBADH, PSMG1, PEX6, ACAT1, MRPL53, RPS14, MTRFR, LEMD2, PPM1L, LRFN1, HERC2, LRIT3, THOC7, CEBPB, TBC1D2, CASP1, SMG6, FBXO15, IGF2R, LPAR2, RGS12, CREB5, ANKRD46, PCBP1, MFHAS1, PNMA6A, FBXO25, IL27RA, ASPRV1, SPSB4, BAX, IRAK1, TCF3, ME2, MMUT, PPL, OGN, LPAR6, THUMPD2, PTPRR, RRP1, ANKRD7, MARK1, IRAK1BP1, APH1B, KMT5A, PIM3, SULT1B1, UBN1, CYRIA, FAR1, ZNF101, STIM1, RBM8A, ATG4C, WWC3, METTL1, NUP85, ANKRD29, MCTP1, XAB2, ZNF606, SNU13, ZNF469, GABPB2, MCTP2, DCAF16, ATP1A2, MYLK4, SERPINA1, GAK, BRSK2, ZNF662, CYP2S1, UTP15, RNF19B, GPD1L, ZFYVE16, CIRBP, ZNF621, F12, SMG5, APOL3, KIT, HERC3, OSGIN1, PDE4B, GBF1, REM1, CASP4, PCCB, KIF12, CXCL8, CPT1A, PAG1, XPO5, LRRC69, ZSCAN22, P2RY14, LRIG3, KIAA1210, PATL1, IL1R1, ZNF284, TMEM185B, PPARG, DEUP1, MIOS, RAD51AP1, SMARCA1, ATP9B, ASAP1, RBM19, NXF1, FBXL6, LXN, STK11, DUSP2, SLC25A3, F3, ZNF624, BANP, PFKFB4, PRPF4, IVD, ZBTB44, PDCD2L, HNRNPA1L2, TEKT3, ARAP1, NGF, NDUFA5, CD79A, HAUS8, LYN, SIRPA, TXK, MTREX, ZBTB7B, IRAK2, ZNF681, H4C3, TNFRSF11B, TSGA10, SPAG6, PTPN7, EDN1, SF3B3, DMGDH, RABGAP1L, UACA, MCCC1, VCAM1, GPX3, DLAT, ALPL, MAPK7, PDE10A, AKAP13, PEX7, NUP62CL, HLTF, ZNF805, PITPNC1, MDM4, CYP2C8, BCORL1, IL18RAP, CEP152, PCSK1, MRPL27, SELP, ZNF787, NIPAL2, FARS2, HLA-DRB5, APOA1, PPM1B, RLF, ZNF263, ANKRD27, SERPINE1, NUP37, SCYL3, PPFIA3, SKA2, MAPK10, ZNF486, CARTPT, FLRT3, CYP2D6, GPR87, SOCS3, CRISP2, TDRD9, KLHL36, CETN2, COASY, TESC, HAUS1, KALRN, PTPDC1, SRF, ANGEL2, PLXNA3, IL15RA, RBM17, HMG20A, KIF21B, LARGE1, CFB, PAPSS2, PGAM1, SLC22A1, C1GALT1, RELB, CCDC121, MRAP, DIAPH1, PRSS27, HDAC5, PPOX, CDKN2D, AKR1A1, CD47, LRRC25, ANKS6, RHOBTB1, VPS13D, GNA14, CDK3, ZNF226, NDN, CENPT, RACGAP1, GTPBP6, ZNF530, NPM3, MLF1, URB1, TUBB3, HROB, TNNC1, CTPS2, RBM41, DCTN3, UBE2O, FAM13B, LCP1, HEATR1, ZNF25, MDFIC, RAD54L2, CD36, IL17C, ANPEP, TENT2, LIAS, LINGO2, ITM2B, MTCH2, C4B, RAB11A, TNS1, ZXDC, CBR1, CAPS2, KATNA1, RRAS2, NHLRC1, SIAH2, TACC3, RHBDF2, VAT1L, LDHC, FOSL2, TFCP2, SPSB1, WDR88, ZNF558, FMO1, TLCD3B, SKA3, NSUN6, ZBTB5, SERPINF2, PCMTD2, KIAA0513, KPNA5, CAMKV, C5, BEX3, PDXP, ALDH7A1, EDDM3A, SEMA4C, RPL27A, PDLIM5, INO80, CAD, NMS, HSPBAP1, POLD3, FAM9B, COL18A1, REXO1, MRPS10, ZBTB45, DYNC2LI1, KLHL29, CAPN7, ISM1, OMD, GPR3, CYB5D2, BCL3, IL1R2, RBBP6, SEPTIN1, CABYR, LAT2, LMBRD1, CDK5, ATP5PO, LRRC8A, ZNF256, SCRN3, PDK4, FBXO45, DAZAP1, FOXO4, SLC12A6, MAPK11, COX7C, SPARC, PTGR1, FPR1, ZNF516, MORN5, EIF3G, TESK1, CDT1, ZWINT, CAMKK1, CFAP141, PIH1D2, STC1, ADRA2B, AMT, LEAP2, RUFY2, ZC3H3, TARBP1, INTU, ARFGAP1, SPINK1, STAT5A, MARF1, ZWILCH, RANBP6, DCAF4L1, HSF2, TMEM31, S1PR3, MUC12, CHEK2, SRM, FICD, RASA3, NNT, FDX1, UXS1, SMIM24, SLC38A4, PHLPP2, ADH5, BRWD3, SULT2A1, TAOK3, SLC6A1, CD1D, SNX27, JDP2, FBXO34, CD22, MCM9, DRAM1, ZFP62, CLNS1A, ATP5F1C, EXOC1, TTC29, AGT, DDX21, SLFNL1, SPACDR, TNFRSF10B, TYK2, FBXW5, MCM7, GP1BA, WDR74, KYAT3, EFCAB3, ZNF491, ECHDC1, DAND5, GDPD3, ASB8, MECR, PHYH, ALDH1A1, NOP16, MLYCD, DET1, PEX11B, DHX34, KDR, ZNF653, SENP6, MTG1, CYP4A11, RND1, TMPRSS3, FLT4, DUSP4, CFAP92, HMGN5, DAP3, HBB, RASL10B, MPPE1, ANKRD30B, RNF130, H4C4, CHD3, CHD7, HORMAD2, NFU1, STEAP2, EFCAB6, B3GALNT1, SLC5A5, AGBL2, ZNF341, FTSJ3, KLHL25, MARK4, NUDT10, DNA2, ELSPBP1, DEFA6, ASXL2, KLC2, WDR1, ACTR1B, ZNF224, LRG1, RXFP1, MITF, ZCCHC14, PIM1, MRPS33, DARS2, TMEM115, SNRPA, EPHB4, EN2, ZNF345, ABCD4, MYO7A, TXNDC16, ACADM, BUB1B, ACSBG1, SIK2, ADCY1, CYC1, CLTRN, DYNC1H1, CDC23, ELN, TMEM97, AMMECR1, HPCAL1, PLEC, MOCS3, RRAGB, LRIG2, CFAP107, WAS, OXTR, NLGN4X, CA2, NRG1, ZNF454, NDC80, MYH9, GTF2IRD1, GNAL, FAM168B, SPP1, ARHGEF11, SRRM3, AKAP14, PCBP3, NASP, DDX27, MUC1, SYCE2, SHANK3, ZNF420, DPH5, SERPIND1, TTC6, RNF113A, CYP51A1, PLAUR, COL14A1, SLC14A1, INSR, JAK1, ALOX5, SEPTIN11, TSPAN17, STX18, ADRA2A, NDUFA9, MEFV, TMEM154, IL21R, CCIN, RTP4, ASB13, SPATA4, POLR3D, INSL3, ZNF852, HSDL2, IL5RA, RFC4, SKIC8, CTSO, TECPR2, ZFP41, PDHB, LMNB2, TOB1, ME1, ACSS1, FCN2, FAIM, TTC32, PKN1, FGFR1, ATP5MC1, ALDH3A1, MFN1, PRSS48, CIMAP1C, MBTD1, TENT5A, ZNF581, TEP1, ATAD3C, TUBD1, MAP3K11, FGL2, USP36, DNAI7, GPR82, FBXL13, HCK, NET1, KLHDC9, KDM2A, SMTNL2, CCNA1, ZNF546, PMFBP1, TRAF5, C22orf23, EBI3, TREML4, MSL3, ZNF534, TMEM60, VPS4B, GMPR2, SIN3B, MXD1, MME, ZNF506, MYO1F, PRCC, GRM8, ACTN1, CD80, CTU2, PRKAR1A, KLHL18, ELF3, CFAP299, NDUFS4, GNPDA2, HGF, RILP, LRRC49, SCO2, SDHD, PDHA1, CLASP2, PRDM4, ACOX1, NMD3, SAMD3, IL33, SRRM5, TOP2B, CETN3, PNPLA6, DCT, CRYBA1, IDH2, TIMP1, PDE2A, ZNF81, CLXN, CHD1, SASS6, PSRC1, SPTBN4, COG6, PPBP, PDCD11, TARS3, BCL6, TSR2, SPMIP6, EIF3I, WDR6, ZNFX1, MAP3K1, GIMAP2, C2CD3, CCNG1, MRPL44, COG8, CENPN, ZBTB16, CD160, ARMCX5, KDM3A, TMEM140, ACSS3, LTV1, ZNF628, ATP5F1B, PA2G4, SERPINB6, ZNF33B, RBM3, TUBGCP6, SIK3, EAPP, BRIX1, FLT1, CFAP47, DEXI, FTSJ1, PACS1, BACE2, AATF, TRIM32, ITGAX, FOXO3, DENND4A, IL17RA, ZNF593, APP, ARL10, CX3CR1, IGF1R, CCDC70, NDUFAF1, ARHGEF10L, PIK3R3, MRPS5, GNAZ, TGM7, ANKDD1B, DCTN1, SPMIP10, ZNF557, LAMB2, RHOU, ACADVL, IFNAR2, IL3RA, ALDH3A2, MPST, CDK16, TENT4A, SPATS1, UBE2F, TBC1D9B, TSPYL6, BET1L, PLCL2, PRKCH, AIFM1, NFYA, CAMK4, DUOXA1, SF3A2, ANKRD60, MTR, POLR2H, PLAC8L1, CENPH, ISLR, GPSM1, DHDH, IL1RAP, PNPLA4, MGAT4A, C9orf153, PAN2, FBXL18, ADAM17, GFOD1, BCKDHB, YWHAH, MAPK6, SNRPF, CHAD, PUSL1, NOP10, SERPINE2, FMO4, ZNF419, CTTNBP2, CYP2B6, COQ3, PYGL, JAK3, SQOR, RRBP1, PCNT, SORD, METTL2A, ACADSB, ANGPTL3, CCL20, SERPINA3, BBS10, GTF2A2, PMPCB, ASB6, YY1, FGFR2, PLXNA2, TCEA3, RPS6KA2, RELT, PLIN1, CAPN1, UGGT1, SGSM2, PTGS2, KIF26A, PUS7, SNCAIP, IFNGR2, FCF1, PKN3, DUS4L, SPCS1, SHC2, PJA2, UPF2, SH3BGRL, CKS2, EPHX2, ABCF1, NR3C2, MAP4K4, KLF6, ACSS2, COLQ, SENP5, DCAF1, ILKAP, ITLN1, IMPACT, ENAM, CTSG, CDK5RAP3, PGF, ZNF614, NIPBL, GOT1, FLII, ALDH9A1, AEBP2, GNL3, TDRD6, LCOR, RERGL, PDE4A, SLC25A5, FBXO32, HARS1, CCL7, MRPS35, CCL27, DUSP16, UPF1, GRK5, ZNF213, F2, FBXL5, TRAF3, CWC25, SENP7, UQCRQ, ELF2, TUBAL3, YJU2B, CD3G, ZNF684, CAPSL, GARIN6, RNF216, SECISBP2L, TOX3, FGR, GPX7, ZNF138, CPSF4, WDR55, NOCT, FAM133A, USP3, PEX2, DHX16, CDC25B, NEK11, PIP4K2B, C2orf15, KIF13B, MRPL35, GTF3A, MYL3, C9orf40, PRSS21, AIFM3, PPARA, ZNF566, HMGCLL1, MNS1, GNAI1, MYO1H, DNAH12, UNG, TTC16, RBM10, FES, PEX11G, TEAD2, SLC11A1, NMB, CHODL, DNHD1, COX5A, THBS1, MTA2, CSNK1E, ZGLP1, MCM4, SEMA4B, MAP3K3, PPFIA4, KIF11, DONSON, NACC2, CD40LG, EIF4G1, PTPN5, ADK, ABL2, OSTN, CRP, PFKP, TNFRSF1B, SP110, TYRO3, ZNF492, MTMR1, ZNF69, FUNDC1, NINL, ZNF528, PRPF3, RHPN1, COX7A2L, ZNF473, HERC4, ZNF396, DBF4, FBXO10, TBC1D16, SMTN, GRM2, KLHL13, JPT1, IRF2, LIF, CDC20B, ITPRIP, NDUFS1, CD40, GPR65, ELAC1, SLC25A43, RNF213, TNFRSF9, ATP5MC3, CXCL12, ANAPC13, BUB1, FOXA1, TAS2R3, APOBEC4, BRD4, PLIN5, TNFSF13B, BAZ2A, OLA1, COPS7A, PHF21A, ZCRB1, ABHD10, ZNF80, POP1, SIK1, SKIC2, STAT6, PARL, OPRM1, RTEL1, C3AR1, HTR2A, MPV17L, SCARB2, ETV6, PPM1G, CALCR, MUS81, PFN2, NDUFC1, CD276, AK1, TRIO, INMT, MARS2, CDH7, SLC25A13, CEP350, RBMX, PLEKHG5, LRRC74A, EIF3B, SPATA22, CCL25, MLKL, FDXR, CFL2, ZBTB40, RASIP1, CIB4, NEK1, CYP4Z1, MDH1, FAM185A, CD44, NUP50, AKR1C8, MRPL19, TNFAIP3, MAEL, TOX, BDKRB1, ARL4A, CCT6B, MXRA5, LRRC17, SLC25A25, NPY2R, KLF10, CSNK1D, MTHFD2, SAFB2, SYF2, KCNE1, ZNF19, ZNF493, PRR16, WDR59, CDKN3, FCN3, EML4, ARHGAP26, PCDHGA9, TCAP, HIGD2B, ZNF292, PTPN9, GGN, ADAT3, DUS3L, RGN, ABHD14B, MAPK13, IGSF1, KLRB1, MAP3K9, ECE1, ZNF578, ENO4, ADD3, TEAD4, TLR2, SSH1, LYG1, ASB9, PRND, SLC25A19, SLPI, CDK18, S1PR1, DGAT1, DHRS11, SERPINH1, ETV7, BIRC3, CWC22, IL12A, TCEA1, RHOBTB2, PECR, PLK1, CFAP52, DLD, DUSP9, RERE, PRMT6, KLHL2, NDUFB5, PF4, MRPL16, GLIPR1L2, MDN1, SURF4, SLA, SH3GL1, C4BPB, TAB3, TEX14, DEFA5, MRPS28, SRRM2, LUM, SPTBN5, GRK4, CROT, RASGRP2, IFIT5, KLC1, MMP3, PI4KA, GCN1, ACTB, MBNL3, HUS1, MAP3K6, USP42, NFKB1, GRHL3, ZNF737, STX5, NPR2, MMP1, INF2, KLF16, CISD3, APOO, BTN3A2, ERN1, NOTCH4, DHX57, MIB1, IL26, IKBKG, CAPN12, RPS19BP1, ELK4, PXN, ZNF205, ZNF646, TP53I3, PPME1, KIFAP3, GTPBP10, NEK7, DUSP23, GLB1L, ACCS, QTRT2, EP400, CIP2A, BDKRB2, LOX, CTSB, ZNF664, STK33, WT1, RSBN1L, GKAP1, FOXJ2, MRPL15, IL33R, SLC27A4, ZNF649, FEM1C, TUT7, HSF1, SDS, DCAF5, COQ6, SLC22A12, SYTL4, TNFSF14, DUS1L, CCNA2, FOSL1, HSF2BP, DENND3, SGTB, PI4K2A, KIF20B, TSPYL2, SCO1, CFAP300, ACKR1, PTPRN2, PRKCD, PTPN23, HFM1, ZNF280D, DCTN5, BAZ1A, EXTL3, RIPK2, TTC27, MRPS6, COLEC10, PIP5K1C, C14orf39, RCC2, UTP4, ZNF202, CCDC86, GRK6, CLU, GRIK4, ZNF772, CCDC110, KIFC3, SAXO6, YBX2, TLR9, HDHD2, GNS, GORASP1, PENK, ITSN2, NDUFA1, PRSS50, SPMIP5, SNRPD3, PTTG1, ZNF282, HCRTR2, GFOD2, PRKACG, LCP2, DNTTIP2, MNT, BMS1, NDUFB6, H4C8, KBTBD7, ZNF592, RSRP1, OXCT1, ATXN2L, MRPS17, NDUFA6, OPA1, NACC1, TBL1X, MYO10, CYP21A2, DUSP3, CSPG5, POLD1, MTX2, SOHLH2, CSF3, REPIN1, TMCC1, FBXO5, DUSP6, HIC2, PTGER3, CYP4F2, DYNC1I1, SCLT1, EFCAB10, ZNF275, PHLDA2, CRTC3, LPAR3, CD38, PLK3, CHMP7, MYO9B, KLF13, SCAND3, PNPT1, EREG, COX6C, TRPC4AP, CD55, ADM, FPR2, PRKAA2, PSIP1, PEX3, HSD17B6, TG, KDM5A, SFN, GSK3A, ZNF142, GADD45B, ATP5MG, MAST2, CCDC89, ZNF397, TLK2, SSH2, KIF5B, RAB1A, SLC25A29, ZC4H2, FAH, LDHB, ZNF529, EMILIN1, SYTL5, SAXO5, LDHA, ANKRD30A, CSF1, COX19, SGCG, GLIS3, ENY2, KLHL14, RIPK1, SLC6A14, TEAD3, NR2C2, RBM34, TRUB1, IDH1, DDX23, CSK, STARD5, NLRC4, ZNF358, IKBKB, ATP13A1, AGPS, ZNF48, BDH2, IL10RB, ATP2C1, PTPRB, PAK1IP1, KIF9, ZNF705A, ABTB2, NCR1, XPOT, ZIC5, THNSL1, CCNF, PDK1, PDGFRL, PPP3CB, DIRAS3, BRPF3, IRF1, PTGFR, HPGDS, CTBS, SP4, MYH3, GNA15, ST3GAL5, RND3, RHBDL3, ZNF324, ACSL1, PNPLA7, ANKS1A, DNAL1, FASTK, OSCP1, PCDH20, SPIN1, ATP1A1, NIPAL3, APLF, PELI2, H4C5, HNRNPAB, SPAG1, GDPD5, HIVEP2, ZNF410, UBE2H, OSR1, MCCC2, CAMP, RPS6KA6, ANKRD37, DACH2, ATXN7, NPR3, ZNF668, HLA-DQA2, NPM1, AACS, COPS4, CASP10, ARTN, KYAT1, MARK2, TIMM8A, WEE2, PRDM5, ZNF552, OAT, RRAS, BRD2, MIX23, C12orf56, ITGB3BP, TMEM164, CFAP58, FAM81B, SP6, OLAH, RPTOR, DGKA, DUSP19, CFHR3, CBLL2, CIC, REL, EXOSC6, ZNF845, ITGA2B, IL18R1, LRRC46
Column: aging-11-102169-s002.xlsx-S3_W-gene
Caption: the network were SLC11A1, SERPINE1, EFCAB3, PIM1, IL6, BCL6, RND3, ZBTB16, LRG1, and RASL10B (**Supplementary Table 2**)

Paper: PMC6738443
